Paper: PMC13684737
Gene lists read by software from the paper's tables and supplementary files (Rummagene). Names were converted to human gene symbols, whatever the organism studied; row order is not kept.

Column: media-1.xlsx-ST_3_EUR_Meta_with_23andMe-Unnamed_11
Genes (178): PSD3 PLCE1 LRRC69 GPR155 BRWD1 FAM135B RAB3IL1 EIPR1 C1orf87 HPSE2 PAM RAB38 L3MBTL2 KIF1B STON1-GTF2A1L ONECUT1 CCDC30 CSMD3 KATNA1 YAP1 RBMS3 IRS2 CELF4 ENDOV PJA2 PC TMEM51 FOXP2 ZBTB16 NPAS3 FGF6 SUGCT NEK4 IFT43 DYRK1A KLF7 DGKZ RABGAP1L DTL NFATC4 MPPED2 DENND3 PROX2 MAPKAPK2 SPINK2 DENND1A MAU2 GPR139 ONECUT2 INPP5E ANO2 CCDC91 TAC3 CREBRF PDE4B ZNF462 ANKRD36C WAC ITPK1 TSPAN12 FHL5 SF3B2 INPP5A SERPINA1 BLTP3A PAIP2 ZMIZ1 ZMYND8 KCNK5 EHMT1 DLC1 LRCH1 TGFBR3 RNF213 THADA GPD2 C2orf15 ZHX3 COL11A1 SLC1A2 RPIA LRP1 RSPH6A ASXL1 NFIB PTCH1 BTBD16 MBTPS1 ZEB2 RPS6KA5 PNKP SLC24A3 NOSIP RAD51B CCND2 POC5 JAG1 MSL3B INPP5B KIT MYO3B TMEM131 PLA2G4A PHACTR1 INHBC CACNB2 C3orf38 EXD3 IRAG1 NAB2 SDR9C7 PLA2G15 HIC1 RUNX1 POLD4 FTO CLN3 TUBG2 VCAN GTF2IRD1 CACNA1A ACKR5 STAT6 PRDM16 ASAP1 HJURP TGFB2 FUT9 ABHD17C NEMP1 PLEK KIAA0040 BMP8A CFDP1 HTRA1 TRPM3 FHOD3 RALGAPA1 HCN4 TRPM8 SNAP91 DCDC2 ABO MEF2D FXN NTRK1 NSD1 ASTN2 PMFBP1 ITGA1 ASCC2 NCKAP5L CACNA1H GABRA6 ADCY7 MAML1 EYA2 RFLNA BAZ1B ETFA COL4A1 SCN11A FER TBC1D32 IPO8 SLC25A21 ST3GAL3 TPRG1 INHBE PMEPA1 RASA3 ADAMTS7 MLLT10 CPS1 RERE PTPRF JADE2 ADD1

Column: media-1.xlsx-ST_4_EUR_Meta_no_23andMe-Unnamed_11
Genes (96): MPPED2 KIAA0040 CACNA1H SLC24A3 HPSE2 PLCE1 BTBD16 NOL4L TAC3 SNAP91 LRP1 ZMYND8 ZNF462 INPP5B LRP4 WAC TMEM51 ASAP1 SLC25A21 RALGAPA1 BRWD1 FXN IRS2 EIPR1 MEF2D TGFB2 OAT PC MYO1A LRRC69 CACNA1A CLN3 DPF3 ENDOV ADCY7 ASTN2 FHOD3 PTCH1 LEPR NEMP1 PTPRF HJURP ILRUN RBMS3 JADE2 PJA2 CELF4 ZMIZ1 DENND1A RFLNA PACS1 TRPM8 NBEAL1 C2orf15 INHBC PHACTR1 POC5 MACIR PTBP2 VCAN CREBRF CACNB2 KIF1B ITPK1 SLC1A2 ZEB2 HTT SCN11A SLC45A1 SUGCT CALCB PLEKHA1 INPP5A RNF213 RAD51B RPS6KA5 PRDM16 CPS1 NSD1 ONECUT2 ZHX3 TGFBR3 GTF2IRD1 FGF6 FUT9 BAZ1B FHL5 RAB38 IRAG1 CSMD3 CCDC30 HTRA1 DENND3 DYRK1A LRFN5 WDR12

Column: media-1.xlsx-ST_5_All_of_Us_GWAS-Unnamed_2
Genes (7): IRAG1 TRPM8 LRP1 PHACTR1 PACS1 PRDM16 FHL5

Column: media-1.xlsx-ST_8_Lead_SNPs_TA_Meta-Unnamed_11
Genes (169): LRCH1 TMEM18 MYO3B CACNA1A MLXIPL SLC25A21 PDE4B INPP5B TMEM51 PPCS GPR149 STON1-GTF2A1L TPRG1 BLTP3A POC5 KCNK5 GPR155 LATS1 TGFB2 ADCY7 SPINK2 EYA2 DPH1 TGFBR3 ACKR5 SF3B2 IRS2 PEPD TBC1D32 INPP5A DCDC2 BTBD16 RNF213 NCKAP5L ZBTB16 FGF23 OTUD6B FUT9 TARS2 NFIB PAIP2 LRP1 ZNF462 CELF4 ADAMTS7 TRPM3 ASCC2 SUGP1 SERPINA1 CSDE1 NEMP1 KIAA0040 ATG10 CAPRIN2 THADA TAC3 SAYSD1 KIF3B CIART NCOA7 SLC24A3 RAB38 ITIH3 PLEKHA1 PTPRF FGD6 NCOR2 RFLNA TRPM8 TMEM131 DENND3 GRK4 RPS6KA5 PJA2 CACNA1H PLCE1 PSMG1 FTO HJURP MAPKAPK2 ZBTB37 BNIP1 ZEB2 RGS12 SLC45A1 LRFN5 LEPR HTRA1 SPTBN2 SDR9C7 PHACTR1 CCND2 APLF SNAP91 FBXW12 TENM2 SETD5 SLC45A4 SLC7A6 PROM2 LRRK2 TSPAN12 C2orf15 EXD3 EIPR1 MACIR YAP1 HIC1 MEF2D SLC2A13 AFF1 PRDM16 MAML1 NOC3L IFT43 MANBA WAC HPSE2 SCN11A RASA3 ASTN2 PTCH1 SLC6A9 ONECUT1 ONECUT2 CTIF PMEPA1 CTSF DLC1 FAM135B TUBG2 RUNX1 FER SUGCT JAG1 CREBRF VCAN FXN BCAS2 FECH INSM2 CACNB2 ZBTB35 SSH3 SNX29 ADAM33 NSD1 ZMIZ1 MROH2A NPAS4 COL19A1 ATG13 NF2 IRAG1 ZHX3 FHL5 MAD1L1 ADD1 FGF6 IL27 RABGAP1L MACF1 ZMYND8 BOD1L2 EHMT1 MPPED2 RERE CLOCK RAD51B

Column: media-1.xlsx-ST_11_SNP-level_Fine-mapping-Unnamed_5
Genes (15): RIMS1 RNF213 PDE4B ADAMTSL4 FGF6 PHACTR1 TRPM8 CARF ENDOV STAT6 GPR26 POU4F3 SLC24A3 GJA1 IRAG1

Column: media-1.xlsx-ST_15_SMR-Unnamed_1
Genes (1908): MMP8 MVK MANF SPINT3 STC1 ICAM2 PTPRF PROK1 NECTIN4 PVALB HAVCR1 PRKD2 FSHB IL17RB EIF2AK3 CPA2 USP8 PRG3 SMPDL3A PLXNA4 CNTN2 AMFR IL18R1 C1QA WASF3 DCXR AKT3 TEK BRD2 FABP5 ENPP6 CTSE SCRG1 KLB ALDH5A1 NT5C3A NAAA PLXNB2 TGFBR2 F13B BAG3 ADA2 LTA4H COCH IFNL1 CRACR2A ARFIP1 CMC1 SERPINA9 ALDH2 NME3 KLK8 SELL RABGAP1L NT5E COL5A1 PECAM1 CD74 HSPA1A TBCB SHH IL7R SERPINF1 CTBS CDA SMAD1 TCN2 THSD1 IL34 KLK3 TNFSF12 EGFL7 CCL26 GP5 BLNK TEX101 TBCA CLGN CA1 ZBTB16 SIGLEC1 EFHD1 STC2 CKAP4 SBSN CEACAM19 SLC27A4 TNFRSF17 PGLYRP4 ESAM COLEC12 ENTPD5 WASF1 GAS2 KIAA0319 IFNGR2 IL22 ENO2 MTHFD2 CRYZL1 KLK1 RARRES2 ART5 CPXM2 GNLY CFHR2 LRRN1 LILRA5 TINAGL1 NCAN NPPB ROBO2 PRSS2 HEBP1 NINJ1 TNFSF10 RNASE1 CPE CBLN4 LEFTY2 TXNRD1 TARBP2 CD84 CCN1 CRISP3 CDSN SFTPA2 PRG2 OGA SPON1 PKLR BAMBI TIMP3 SSC4D STAM MEPE PDGFRA NCAM1 CDH6 RRM2B TST PPP1R9B SLIT2 PI16 FGFBP3 COL4A1 CCL22 TPBGL NIT1 EFNA4 NUCB2 PLAUR GNAS CXCL6 SORCS2 CTRC FCER2 ENPP2 RBP5 LECT2 IGSF8 MCFD2 VWF CTSZ GALNT7 SDC1 PLA2G1B PDLIM7 PSME2 IL1RN CCL2 DTNB HBEGF FST EPS8L2 CSF1 GAL GZMH GFRA2 MMP12 SIGLEC8 PCDHB15 GPD1 CPB1 CXCL9 BAG4 P4HB ADAMTS1 FCAR SCN4B EPHB4 EPHA1 DAG1 KLRB1 STAMBP ERI1 ANGPTL4 CDH17 SPRR3 PRTFDC1 NUMB MFAP4 DNAJC9 F2 TP53I3 ULBP2 MARCO FGFR2 CD80 WFIKKN1 MGMT FSTL1 GRP CRIM1 SNED1 TNFRSF10B PPP1R12A KIR2DS4 PXDNL GDF15 RIDA FCN1 PADI4 SPAG1 CEP20 PILRA FNTA LILRB2 DPY30 STAB2 M6PR PTPRK PAXX VPS37A IL17C CNPY4 EGFR LRTM2 SSC5D RECK CDH15 TANK PAEP INSL3 CFI ITGAL FBN2 AKR1C4 F3 LMNB1 TFPI LGALS3BP LCN15 DNAJA4 TNC DAPK2 ECE1 GPRC5C CALB1 ITGB6 F7 NRP1 AZU1 PKN3 CCER2 CEP43 PDCD1LG2 ACY1 SH3BP1 PLXDC1 PCBP2 FKBP4 FXYD5 AHSG TSC22D1 SF3B4 EPHB6 GP6 DDC PENK RASSF2 ECHDC3 KRT18 FADD RPE CFHR5 WFDC1 GOLGA3 GMPR PLB1 FCGR2B IGF1R KRT19 MUC2 AKAP12 OMP EVI5 NRCAM MTSS1 CEACAM20 PRSS53 ANXA1 C7 FCGR2A LRPAP1 PON1 TIMD4 SNX9 PDCD1 SMAD5 KLK11 QDPR SMOC2 REG4 GUSB ANGPTL7 CLEC4M SCT APOF ITGB2 POSTN IFNG LRRC37A2 WIF1 PRAP1 CD6 IL11 ITGB7 CCL8 SULT1A1 PRRT3 MMUT MMP13 S100A4 CCL25 DDHD2 CD79B CAT CEBPB CXCL11 SIRT5 INPP5D TRIM21 SPARCL1 SLMAP PI3 CX3CL1 ANG CD55 HEG1 IL5RA SUMF2 VCPKMT VSTM2L PLAU NFE2 CST1 AP3B1 IL18BP ASGR2 MDH1 SUSD5 OGN WFIKKN2 IGF2R TNFRSF8 LPCAT2 EGFLAM NTRK2 CD86 PPP1R14D HEXIM1 BACC1 FNDC1 SCARA5 MAP2 TFRC CA13 CERT1 SRP14 CCL16 SPINT1 TSPYL1 DPP4 RTN4R CDHR1 CA9 TGFBR1 RET TREML2 ANGPTL2 FOLR3 GRAP2 SIGLEC5 SCGB3A2 CCL28 TRIM58 PPIE TXNDC9 INSL4 EREG C9 CILP EGLN1 PRR4 GIMAP7 COL28A1 CHCHD6 SPRY2 RLN2 MTR SEL1L TNFAIP2 ERN1 TJAP1 CD4 DRAXIN MBL2 CD5L MGLL DNAJB6 TPSD1 SLA2 GBP2 VSIG10 LILRA2 ODAM RCOR1 VASH1 THPO IL1B CD177 NCS1 MPHOSPH8 CLEC11A PYY KIRREL2 TTR LYZL2 GP2 CETN3 ARL2BP PLSCR3 WFDC12 LRP1 B4GALT1 TEF LUZP2 RGMB VTA1 MMP1 ANXA10 VNN2 SCARF2 TTN SLC4A1 RILP ADAM22 CASP1 ABO PDIA4 CGA DKKL1 LCP1 IL32 SKAP1 SCRN1 ATXN10 PEPD PTPRZ1 TCN1 PMVK ST3GAL1 OXT SPON2 CXCL17 TDP1 CST5 CD276 MICALL2 PPP2R5A RAD23B DSCAM RHOC NECTIN2 PF4 CDON GOLM2 GBP1 RNF149 SCRIB IGFBP1 PSMG4 GFAP ADGRE5 CEMIP2 RNASE10 MAVS STX7 DNPH1 FGF5 TREH TPMT MLN IL1RAP TNFRSF14 OSCAR S100A16 IL6R CLUL1 CASP3 ASRGL1 CLEC1B GCNT1 IL12B IL20 CCL18 ADAMTSL5 CSF2RB GFER KLRK1 C2CD2L C1S PTX3 ORM1 NHLRC3 PRDX1 LZTFL1 FGD3 SEZ6L HSPB6 SERPINH1 FABP4 SFRP1 THBD SDK2 MEP1B ACOX1 LAMP1 FAM20A DAPP1 RETN IGSF3 LILRA3 PSAPL1 LY9 PCDH1 HSPB1 ST6GAL1 PLPBP CD164L2 ADGRE1 CLU KLK13 LAMB1 PTS KRT5 FGFBP1 MINDY1 OLR1 CCL13 VWA1 COMP GRN IGHMBP2 APP IDI2 CSPG4 CASP8 MMP7 ITIH3 ICAM4 EIF5 SPARC CD300C LTBP3 CR1 LGALS1 GLRX5 MTIF3 PPME1 RSPO1 CPQ INSR PLAT SERPINA11 THBS2 IL6ST IGFBPL1 PZP PSCA EDF1 DARS1 CCL11 GALNT2 LYSMD3 SLURP1 NHERF1 LAT TNFRSF13C TIMP4 DBNL HLA-DRA POMC ELOA PFKFB2 ARG1 NPDC1 GLYR1 CLSTN2 ITGA6 LSP1 C1QTNF9 CDH23 ZBP1 MSTN AGR2 EFNB2 CNTN5 PHYKPL RIGI BMP4 PXN SLAMF8 SCARF1 RBM17 CCL21 CEACAM16 ELAC1 PYDC1 PNLIPRP1 HYOU1 RAB6A CAPS TYRO3 PAG1 CA2 HIP1 ERBB2 LTA CREG1 CES3 LILRB4 CDCP1 FABP1 DPP10 ACVRL1 S100P SOD3 CD70 AMPD3 LAMA4 PAFAH1B3 CXCL10 LIPF MTHFSD MANSC1 UMOD SIRT2 CIT METAP2 ITPR1 CDHR2 BCHE CAMKK1 DBN1 GPC5 BCL2L1 CCN3 AMOTL2 TYRP1 MSR1 PLA2G7 LGALS4 HSBP1 COQ7 CD207 IL36G FABP9 ADA FCRL6 VEGFA RRM2 CEACAM6 GGH SELE CD200R1 IL36A ITGAM ANPEP EFCAB14 MASP1 GIPC3 MZB1 APOH RNASE4 SDCCAG8 STX8 C2 ADGRG1 BTD ENSA REG1B ISLR2 TNFAIP8 CLEC4G SNCG PTGES2 NPY UBAC1 APOA2 SMARCA2 BRAP CELA2A BOC VGF PLA2G4A TGFA REPS1 CLC DNER CD22 CRYBB2 MUC16 TIMP2 ACADSB TSPAN8 CNDP1 RABEP1 CHGA SEPTIN3 HDGFL2 CCN4 ENTPD6 GPR158 HSDL2 UNG ALDH1A1 CRELD1 BCAT1 CALB2 MME MMP9 SCP2 DTYMK VEGFC CHIT1 CXADR OGFR LRCH4 CST7 BAG6 SERPINB6 NPL PPM1F IL10RB NPPC GPI NID1 CD28 NFATC1 CD5 PLCB2 GSN TRIM26 PGA4 GHRL SNCA VCAN RAB2B ITGBL1 NSFL1C ANXA4 CD244 BDNF ARSA S100A3 SULT2A1 DBH XRCC4 CLEC12A DRC8 GAS6 HMOX1 MAPK9 UPB1 CCL5 PSME1 EIF4B DDI2 LILRB1 IST1 ANXA3 GMFG RTBDN KIF1C PARP1 NELL1 APOA1 SIGLEC9 NFU1 NPTX2 MDK TOP1 IL17RA BMP10 LBP GPR37 LAYN CD2AP VSNL1 IL22RA1 AMIGO1 HYAL1 ITGA2 GORASP2 ANXA11 NCR1 CD300E SPINK4 SPINT2 CEP170 SNX18 EXTL1 PODXL APOC1 HSPG2 PKD1 TRIM24 CD59 REN ECHS1 LILRA6 GP1BB MOCS2 KIFBP AGER CALCOCO2 TNFRSF13B NPTXR ALDH3A1 PTPRH HSPA2 FARSA CA6 CDC37 NCAM2 AKR7L RNASEH2A LRRC38 RANBP1 SPRING1 MDGA1 TSPAN15 IL10 IL17D CSF2 PVR ACYP1 CCL14 TNFRSF9 TACSTD2 CCL15 NCR3LG1 ITGAV GALNT10 FAP MSLN TNFSF14 DCTPP1 CD101 AGR3 CASP10 TRIM25 SDC4 SLITRK6 DECR1 PDGFC SUSD4 AHNAK2 ANGPT2 VAMP8 IGFBP3 ATP5IF1 LYAR CHL1 SFTPA1 FAM3C OTOA RAB11FIP3 CCN2 FLT1 PIK3IP1 DTD1 BLMH NFIC NARS1 BIRC2 BMPER ERBB3 RBP1 FOLH1 KLK14 JAM2 GCLM SMAD3 OXCT1 AXIN1 NECTIN1 PAGR1 AHCY MPI TPP1 WARS1 NCF2 STK4 GPA33 LONP1 UROS CPPED1 ATOX1 SEZ6L2 SLC1A4 TFPI2 SWAP70 OTUD6B PCBD1 CCL23 CARHSP1 BGLAP DOK2 CPB2 CLIP2 OSTN IL18 COL1A1 KIR2DL2 IFNAR1 CLIC5 CRYGD KHK CST3 SERPINB8 YOD1 MET BNIP3L MATN3 NOTCH2 SPOCK1 SESTD1 CD109 TGFB2 SERPINA3 C19orf12 PRDX6 ADAM8 COL6A3 CPTP NIT2 ITIH1 DNM1 NAGK FLRT2 CHGB TDRKH PGD HRG GFRA1 KDR CPM PDGFA QSOX1 BLOC1S3 UBE2L6 TRAF2 C1orf116 NUDT16 INPP1 PRTN3 ROBO1 GIP C1QTNF1 ENG GRHPR C1QL2 SV2A CNTN3 PROC GRIK2 PECR LPL SIGLEC15 ADGRE2 TSPAN1 OBP2B TLR3 CDH5 HGF ST13 PRTG SUOX LAMP3 SERPINB9 APOL1 IL6 DFFA TBCC COL18A1 ENPP5 PNMA2 NOS3 FOLR2 VSIR ANGPTL3 SEMA6C TNFRSF12A LACTB2 PER3 ART3 HAVCR2 LAP3 GYS1 ASPN FSTL3 RWDD1 PDLIM5 CPOX CEACAM8 NFKB1 MTSS2 FUCA1 NPHS1 GBP4 PTPRB FAM171B KLK7 KLK12 GOT1 TACC3 TYMP WFDC2 THOP1 NXPH3 ANXA5 TMEM132A VCAM1 DNAJC21 SERPINA5 TP53 BCL2L15 CLMP IRAK4 ALCAM CNTNAP4 MEGF11 SERPINB5 HEPACAM2 PRELP PCDH9 MAN2B2 PIGR DLG4 RBP7 CPVL LCN2 APOE PACS2 SERPINI2 C1orf56 ADAMTS15 TNR CPXM1 PDIA3 CRIP2 ATP1B1 ANGPT1 ADAM12 SELP EGF TGM2 IFIT3 GPHA2 ENO1 CA3 SLAMF7 CES2 IL2RA CLEC10A CACNB3 PEBP1 GMPR2 IL36R SERPINA6 FES SERPIND1 DOC2B CCND2 REG1A MRPL28 HPCAL1 PPCDC NFASC CRYBB1 ERP44 COMT RALB CNTNAP2 CD14 LRIG3 CFB AARSD1 CTSC AGRP CHI3L1 CD40 CLEC1A SCGB3A1 LTB EDDM3B DCC CAPG SPESP1 CD300LF NPC2 FGF2 HADH ADM PLA2G2A PRSS8 PILRB IL10RA MYOM3 PRSS27 CCDC80 MAP4K5 PNMA1 CACYBP TOR1AIP1 SLITRK1 DNAJB1 IGSF21 HCLS1 PLXDC2 C1R SELPLG CXCL12 ATG16L1 SPINK5 PCDH12 AMBN F10 CA12 RALY PRDX2 BTC ATRN ERP29 KLK6 FUT8 NOS2 CA11 PTPN6 COL3A1 ADGRD1 LAT2 FCRL5 IL16 DUSP29 PTH1R IL19 SLC39A14 LDLR PM20D1 RBP2 BCAM QPCT VPS4B LIFR MSMB ATXN3 GNPDA1 CTRL CDH1 ENDOU GIT1 AMY2B EDAR C6orf58 S100A13 PTGDS KYAT1 CYTL1 NAPRT FAS C5 SELENOP ATXN2 AP1G2 PCDH7 DLL1 ESM1 CSF1R TCL1A ATXN2L TNFRSF10A ACADM DPP7 SUMF1 GSTA1 ARB2A CLEC2L INHBC HAGH MAP2K1 LGALS8 HMCN2 MPO SIGLEC6 PLG DPEP1 PDCD6 TLR4 RNASE6 LBR CTSH EZR DSC2 LRP11 TFF3 HPGDS SERPING1 CD38 CDNF ELN PLTP C1QTNF5 IFNLR1 SCG3 RNASET2 CRH SORT1 GGCT FGA CEACAM5 MIA COL9A1 CD83 FCGR3B AGT LYPD8 SPP1 FDX1 ARSB TF CFHR4 CCL19 PRSS22 COL15A1 CEP152 CIAPIN1 CNP CD63 FETUB DSG2 CTSL BRSK2 TPK1 CLSPN SORD IL20RB SMPD1 PTPRN2 F2R SAT2 XCL1 VTCN1 ENPEP TNFRSF1B AHSP HS6ST1 EHD3 MMP10 DNAJB14 TNFRSF4 BCL2 ZPR1 SERPINB1 PMS1 EPGN TLR1 SOST GKN1 APCS KAZALD1 PAPPA FCRLB ICAM3 PPP1R2 NAP1L4 EPHA2 CCL3 CALCA RARRES1 FGF21 CHMP6 CFD NAMPT CXCL1 LMNB2 PCDH17 GFRAL BID AIF1 CSF3R EBAG9 KLKB1 TNFSF13B AMIGO2 OLFM4 CLEC5A KEL SDHB PBXIP1 TRIAP1 EPHX2 TMSB10 SIRPA FAM3B DPP6 DNAJC6 IL33 DMP1 FOXJ3 SPRED2 HNMT AIF1L ID4 TTF2 CRISP2 FASLG AMY2A PTPRR RELT MFGE8 GNPDA2 NAGPA SPINK1 APPL2 ERC2 LXN CXCL13 MAPT CTSS TK1 ROR1 PIK3AP1 PRDX3 CDHR5 BAX TMPRSS11D SPINK8 ICOSLG FBLN2 CBLIF THBS4 KLK4 PDE5A SAMD9L ADAMTS13 ACP5 CD226 DNMBP C1QTNF6 CXCL8 CC2D1A CRNN LDLRAP1 SIL1 VAV3 TALDO1 ADH1B IL15RA DKK1 SIRPB1 PEAR1 CBS GPC1 TPD52L2 FCN2 IL17F FTCD MRI1 HSD17B14 CDK5RAP3 NEXN ENAH BPIFB1 TAFA5 GSR TRDMT1 SAXO6 STAT2 ITGA11 ARHGAP25 FKBP5 VTI1A DSG3 GM2A C3 SAA4 GIPC2 ACAA1 MAP2K6 CCN5 LY96 ITGA5 ARHGEF10 HS3ST3B1 APEX1 BST2 AK1 APRT KLK15 ING1 FHIT RGMA ASS1 CASP9 KITLG KYNU DYNLT1 CD58 TAB2 F11 BPIFA2 EFEMP1 PGLYRP2 MILR1 CD200 ACTA2 SLAMF6 GLT8D2 DBI SHPK ACE CA4 PINLYP PODXL2 CRTAC1 SERPINE1 ANKMY2 DDR1 NOMO1 PCSK7 NUB1 ENTR1 ENTPD2 CD93 SPINK6 TNFRSF10C ADAMTS4 BACH1 FKBP1B DSG4 DCTD RTN4IP1 KLRF1 MNDA NBL1 EPPK1 FLT3LG PIBF1 MCEMP1 CDKN1A REEP4 ASAH1 SERPINA4 RBKS USP28 TNFRSF19 CXCL14 CDH2 THTPA NEO1 IPCEF1 CLSTN3 RAPGEF2 GPIHBP1 RSPO3 SLAMF1 MAX KCTD5 DXO MB AFM ACHE SHISA5 AREG FCER1A APOD SCGB1A1 ACRBP DKK3 SLC39A5 EIF2AK2 OMD MXRA8 EDIL3 FABP6 ESYT2 SUSD2 TOP2B KIR3DL2 LTBR VSIG2 VSTM1 SFRP4 ITPA ARG2 CD7 MIF GALNT5 CHAD CCL17 LRRC25 SRPK2 SMTN LIF MCEE NECAP2 DKK4 TNFRSF21 NAA80 IFNGR1 RPL14 IDO1 HBZ MYOM2 IDUA MATN2 NADK IL1R2 IMMT TPPP3 GHR CXCL5 EPHA4 MMP3 THY1 CALCOCO1 CAPN3 VWC2 KIR3DL1 DDAH1 PRND AFP C2orf69 SNAP25 RPA2 LY75 SOD1 PARK7 CLEC14A TNFSF11 FOLR1 SEMA4D KIR2DL3 PSG1 ADAMTS16 ALPP GSTM4 IL4R ABHD14B AXL LGALS9 PPP1R14A SLC16A1 COMMD1 CHRDL2 UNC5D RABEPK CCL7 TNFSF13 IGFBP2 HJV NT5C LHPP NRP2 PRCP MAMDC4 TG CD46 PSMD9 LEP NTF3 PSAP SERPINF2 PTPRC ARHGAP45 CCL20 SERPINE2 RBPMS2 F11R CD300LG TNFRSF1A MESD MYOC JPT2 INHBB RAB44 MYDGF CNTN1 CRLF1 MYBPC2 LRIG1 CD1C PPP1CC CD34 CLPP CENPF OPLAH SETMAR AFAP1 PON3 LACRT VSIG10L SEMA7A SFTPD BCR PTPRS COL2A1 OSMR IL33R ADH4 CDKN2D APOA4 SEC31A TNIP1 CCDC50 GGT1 MEP1A HMBS VIT RGCC EFNA1 COL24A1 CLSTN1 METAP1D CRADD ANKRD54 VNN1 PLIN3 HLA-A BAIAP2 APBB1IP ITIH5 AGRN CASP7 TFF1 BSG HS1BP3 GIMAP8 PPL MTUS1 CES1 FABP2 HBQ1 AGXT SCG2 ADIPOQ LGALS3 CD27 CD48 MELTF TBC1D23 ITGB5 GART PBK UROD ST8SIA1 ENPP7 ANXA2 CDH3 ARHGEF5 HRC CNTN4 SERPINA1 ICAM5 TXN NUDT2 FUOM CYB5R2 SCPEP1 CPA4 ECI2 KLK10 LHB SEZ6 CEACAM1 GZMB FURIN WNT9A LAIR1 C4BPB TXNDC5 LCAT KIT VEGFB TIGAR C8B SIAE SCLY IGFBP4 MECR CELA3A PMM2 GSTP1 TGOLN2 CHLSN CTSV IL12RB1 NMNAT1 BCAN PNLIPRP2 FABP3 FKBP7 PADI2 CEP85 ATP6V1G2 FGFBP2 IL31RA PGLYRP1 BLVRB YJU2 ASAH2 FGL1 DCN PCSK9 APOM ICAM1 CHAC2 IGFBP7 GPR15LG ZBTB17 MYO9B FRZB FLT3 IGSF9 PRKAB1 SEPTIN9 NBN CD209 ACP6 PLA2G10 SUSD1 NHERF2 PDCD5 REG3G LAG3 AMBP PDZK1 EHBP1 PHLDB1 LPO VAMP5 LGMN VWC2L S100A11 IQGAP2 NRTN GSTA3 TCOF1 HSD11B1 STX4 LRRFIP1 TPR PKD2 FOXO1 ACRV1 SORBS1 CHMP1A PTPRM OCLN IMPA1 JAM3 CEACAM21 ACAN ASGR1 CRHBP GATD3 CRTAM SAP18 ACP1 GASK1A GLO1 NELL2 TMEM25 BCL7A FBP1 DNPEP TNFSF8 PROCR DAB2 GSTT2B SMOC1 VMO1 BIN2 SGSH PTGR1 OPTC CLTA FIS1 PSRC1 REG3A GRK5 NXPE4 AK2 SH2B3 IGFBP6 SCAMP3 S100A12 AAMDC A1BG EPCAM FGR RNF5 CLEC4C GLB1 AKR1B1 CD300A PALM MCAM GUCA2A PIKFYVE DLK1 LILRB5 CSTB CCDC134 HPSE PALM2AKAP2 SERPINC1 CA5A CTSD ISM1 TFF2 CLEC3B SERPINA12 C1RL TNXB S100A14 PRKG1 CR2 TIGIT SCGN NTF4 GZMA CWC15 TGFBR3 SPTLC1 TRIM5 GRPEL1 TCTN3 ADAMTSL2 CDC27 KLHL41 CTSO ACOT13 FAM13A BTN1A1 SNAP29 OMG PDZD2 MAMDC2 DHRS4L2 CD274 TNF NUDT5 DCBLD2 TMPRSS5 ADAM23 PRDX5 IGDCC4 BMP6 ABL1 CTHRC1 BANK1 UXS1 LATS1 PHACTR2 LAIR2 EDN1 CXCL16 CCL4 ROBO4 IL7 PAFAH2 DGCR6 RILPL2 BPIFB2 TREM2 ZFYVE19 IL1R1 SIGLEC7 GPNMB CD36 MEGF10 TMPRSS15 INSL5

Column: media-1.xlsx-ST_16_TWAS-Supplementary_Table_16
Genes (425): CYP2C9 LRP1 SF3A3 TSPAN2 UQCR10 SLC75A1 ZNF280D ITIH1 IPO7 SBK1 TMEM127 DENND1A APOBR GRK4 INPP5B NGF PSMC3IP GAL3ST3 SULT1A2 RRP15 RNF215 PLA2G15 KLF9 GAD1 SEMA3G SLC7A6 THUMPD3 BATF DMPK ZEB2 B4GAT1 TOP6BL COASY HTR1F PSMG1 MON1A PCMT1 NDUFAF4 PPM1L IPO13 MRPS21 TNIP2 ATOX1 MITD1 LGALS9B RIMKLA LYVE1 LMO4 SLCO4C1 TIGAR ARHGEF25 RAET1G CCDC157 CTSF SEMA5B HEY2 NFATC4 GLYCTK DNAH1 RNF213 TCF12 SHISA8 GOPC HMOX2 LPA YIF1A PACSIN3 DLST FUT9 CASTOR1 MRGPRE SEC16A NUP43 PAM PLA2G4B MAPKBP1 PHLPP2 MANBA TSSK6 CHRNA3 SMG6 PTCH1 ZDHHC24 LEPROT SPDYE5 CISD2 SH2B1 ZNF654 GMEB2 FRK ADD1 DMWD MEF2D MAP3K12 ZDHHC5 MYO3B JMJD7 CCDC30 SPNS1 UTP11 PLA2G4A SLC35G1 GLI1 ATXN2L PRCC FGD6 ANKDD1B RALGAPA1 ABO PMFBP1 SRGAP3 MLXIPL GSTM1 TM9SF4 ASXL1 ADAMTSL4 HJURP BRD3 INSRR B3GALT9 GSTM4 PPIP5K2 KCNE2 SLC5A3 KATNA1 CHRM4 PELI3 SP5 MEGF9 MSL1 SGF29 ATP2A1 SLC22A3 TAC3 NRAS GNL3 TTC19 VASP NKX2-5 VPS26B TMEM165 ITPRIPL1 SEMA4A FBXW12 ENSA SULT1A1 RBMS2 TSPAN12 SPCS1 PRKCD SEC14L2 CNTNAP1 CATSPER1 BCL7B DCDC2 MRPL30 PDLIM7 THOC5 RIMS1 RAD9A ADRA2B MTF1 FERRY3 LYG1 TUBG2 SLC26A7 ACTN3 NPIPB7 UQCC5 ITPK1 NFATC3 LRFN4 CCND2 CACNA1A NFATC2IP BCAR1 ILRUN GIN1 NBEAL1 TTC24 YBX1 ATP6V0E1 S100A1 ADCY4 PBRM1 ID1 ZMAT5 RBM4 DCTN2 CD19 FAM241A RNF141 HTRA1 SNRPC CARF BBS1 CHST6 MLLT10 ASTL PAM16 FAM180B RBP7 SETD5 ING3 HMG20A KIAA0040 SH3BP2 IST1 MED24 LRRC69 CGNL1 SLC29A2 ARHGAP9 MAPK13 PLEKHH3 PTBP2 CIRSR HARBI1 SPATA24 PROB1 TXNDC9 ADAM11 ADAM33 LRCH1 EIPR1 PROX2 RDH16 FHL3 CLN3 GPRC5B ZFPM2 TBC1D12 PRELID1 YLPM1 PFKFB4 LATS1 ATP6V0A1 ABI2 SFMBT1 LRRK2 PACS1 EIF4G2 TBC1D17 SLC5A9 DYRK1A NEK4 WAC HMGN1 ZCCHC24 LAT BRWD1 NOA1 RERE N4BP2 HTT EMID1 EZH1 RPRD2 TACC2 SLC26A11 CCS FXN UFL1 EIF3CL KIF1B CSTPP1 TMEM91 REST PRIM1 NPIPB6 TARS2 CPA2 RABGAP1L MTMR11 HELLS PMEPA1 PTPN1 B9D2 NCOA7 ANKRD36C BRMS1L MTMR3 ITGA1 RBM26 SGSH EYA2 ACKR5 GINM1 UBE2D3 TMEM258 AP2A1 TMEM170A BLTP3A MCL1 DGKZ MDK IPO8 B3GALNT1 MICU1 PC SLC24A3 NEMP1 SVBP ST3GAL3 INPP5A RABEP2 CCR10 GLT8D1 TMEM51 ATG13 FAM117B HSD17B1 MRPS6 CCDC24 ZC3H6 HSDL1 CYP2C18 RAB3IL1 SF3A1 GSTM2 REV1 WDR82 PPDPF RPS6KL1 TJP2 SUGCT AKAP10 RASSF5 RETREG3 C16orf95 LRP11 C16orf96 HPSE2 HOXB6 GJA1 MRPL11 EIF3C MAU2 PSMB7 ECM1 SLC12A4 VASN RCE1 ERICH2 NT5DC2 FADS3 STIMATE TBC1D9B KIF3B PTPRF KLC2 C1orf54 LRP4 CABP7 CFDP1 LIPT1 CANX LFNG TMX2 BMP8A IRAG1 DHODH WBP2NL C3orf38 PAPPA PHACTR1 KDM2A ULBP2 TSGA10 YAP1 BTBD16 SVIL NPIPB9 DPP3 FHL5 CSRNP1 KDM4A POC5 NOC3L SF3B2 NUPR1 IL27 ANKRD13D PABPC4 ENTREP1 STAT6 DDB2 ASCC2 FHOD1 RC3H1 TBC1D10A CNIH2 RAB24 WDR12 TIE1 PRMT7 PLCE1 GPR63 ZCCHC14 PGD SLC2A13 CENPM SLC9B1 RAET1E CKAP5 KLHL32 MED19 NT5DC1 RBBP8 ZNF174 NOL4L CNNM1 TSACC ZMYND12 ATP6V0B SLX4IP MRPS14 VPS35L DUS2 MPPED2 TUFM CIAO1 TMEM131 ICA1L RCC1L

Column: media-1.xlsx-ST_16_TWAS-Unnamed_2
Genes (418): IST1 B9D2 NKX2-5 GNL3 FHL5 FBXW12 MTF1 PCMT1 ZCCHC24 SLC26A7 KATNA1 NT5DC2 PLA2G4B SULT1A2 TTC24 NPIPB9 CATSPER1 C3orf38 TTC19 SBK1 MAU2 CGNL1 DNAH1 LRCH1 RBM26 CABP7 RETREG3 JMJD7 LRP4 SEMA4A SLC5A9 GSTM1 GPR63 NOL4L FADS3 DPP3 GPRC5B PPDPF UTP11 FAM180B PFKFB4 ITGA1 RAB24 WDR82 ULBP2 NPIPB6 IRAG1 STAT6 ZNF654 VPS26B UFL1 EIF3CL ENTREP1 BBS1 DCTN2 PLEKHH3 MPPED2 NOC3L MED19 C1orf54 TIE1 CFDP1 SVIL ITIH1 HTRA1 KLF9 STIMATE TMEM165 ILRUN LRP1 FAM241A TBC1D7 NFATC3 RBM4 GSTM4 SF3B2 CCND2 TM9SF4 GIN1 LYVE1 PTPRF SLC75A1 TMEM91 CCDC30 MEGF9 ABI2 FXN RERE CANX TARS2 REST SH2B1 YLPM1 SLC5A3 TNIP2 ATOX1 LPA PPM1L MEF2D SLC2A13 NFATC4 KCNE2 LRFN4 CSTPP1 GAD1 SF3A3 SVBP IPO8 RABGAP1L ZNF280D INPP5B CASTOR1 SPATA24 NFATC2IP HMG20A IPO13 PROX2 GRK4 TMEM258 RFLNA WDR12 HMOX2 NEK4 TCF12 ITPK1 PTPN1 LGALS9B ATXN2L NRAS CNTNAP1 YIF1A RDH16 CIAO1 HSD17B1 PTCH1 NPIPB7 CLN3 SLX4IP ANKDD1B RIMS1 RPRD2 BRD3 PAM PHACTR1 MTMR11 PDLIM7 ADAMTSL4 TUFM RALGAPA1 RAET1E FHL3 LRRC69 ZNF174 FHOD1 ADAM33 SEC14L2 MLXIPL ADAM11 RRP15 PLA2G4A PSMG1 NUP43 COASY DLST SEMA5B CHST6 PELI3 KLHL32 SLC26A11 NT5DC1 SLC24A3 FGD6 SLC7A6 ZDHHC5 SRGAP3 TBC1D10A B3GALNT1 SPCS1 CENPM EIF4G2 TSPAN12 HEY2 FAM117B TBC1D12 GLT8D1 TMEM131 ASTL MITD1 SF3A1 SLC22A3 LMO4 ABO MANBA SEMA3G TSSK6 DENND1A ATP6V0A1 GMEB2 AKAP10 LATS1 MRPS6 DYRK1A HELLS NCOA7 GJA1 PSMC3IP CYP2C18 IL27 MSL1 YBX1 KLC2 DGKZ ANKRD36C CNIH2 PPIP5K2 TMEM170A HJURP UBE2D3 LYG1 TMEM51 ZEB2 MON1A CCS MYO3B KDM4A PRCC ERICH2 SGSH ATP6V0E1 SLCO4C1 RC3H1 AP2A1 SNRPC TSPAN2 MAPKBP1 TACC2 PSMB7 RNF213 PRMT7 BCL7B RAB3IL1 CCDC24 KIAA0040 UQCC5 EIPR1 HSDL1 MCL1 ASCC2 N4BP2 KIF3B CCR10 POC5 CACNA1A RCE1 CKAP5 ZMAT5 SH3BP2 INSRR ZMYND12 MAPK13 HTT NOA1 VPS35L THOC5 WBP2NL REV1 C16orf96 ACKR5 SETD5 TIGAR PAM16 ARHGAP9 PTBP2 TSGA10 EMID1 ANKRD13D ATG13 ICA1L PROB1 RNF141 INPP5A TOP6BL LAT SUGCT MED24 MLLT10 ATP2A1 CISD2 GLYCTK WAC DMWD GSTM2 SULT1A1 NEMP1 MRPS14 TMEM127 FERRY3 VASN CYP2C9 NGF PLA2G15 HMGN1 C16orf95 LRP11 TAC3 CARF PRKCD PACSIN3 PMEPA1 PLCE1 CHRNA3 LIPT1 NBEAL1 ZDHHC24 PRELID1 PHLPP2 ING3 TJP2 BMP8A LRRK2 MDK TXNDC9 BRWD1 GAL3ST3 ZFPM2 PGD BRMS1L THUMPD3 PABPC4 CSRNP1 CD19 YAP1 GOPC TBC1D9B RAET1G DCDC2 SLC12A4 BTBD16 PRIM1 DHODH RIMKLA HPSE2 NDUFAF4 NUPR1 ATP6V0B LEPROT S100A1 APOBR UQCR10 PC SLC9B1 ADCY4 CCDC157 SPNS1 FRK FUT9 MRPL30 EIF3C PBRM1 SLC29A2 RAD9A DMPK TSACC MTMR3 ADD1 SGF29 RNF215 BLTP3A MICU1 PACS1 KIF1B DUS2 ENSA ST3GAL3 TBC1D17 ASXL1 GINM1 EYA2 MRGPRE RABEP2 PMFBP1 EZH1 TMX2 CTSF SLC35G1 SHISA8 IPO7 HOXB6 RBP7 BCAR1 SEC16A ZC3H6 MAP3K12 CNNM1 ECM1 DDB2 MRPL11 ITPRIPL1 SFMBT1 RBBP8 ZCCHC14 SP5 LFNG BATF SMG6 RPS6KL1 ACTN3 HARBI1 ARHGEF25 VASP TUBG2 RBMS2 CPA2 HTR1F GLI1 CHRM4 PAPPA KDM2A

Column: media-1.xlsx-ST_17_SMR_DR-Supplementary_Table_17
Genes (10): HSPA1A ABO NRP2 LIF TNC ARG1 GSTM4 KLB PPCDC VCAN

Column: media-1.xlsx-ST_20_MR_DR-Supplementary_Table_20
Genes (51): PARP3 NAAA RPSA OGFOD2 AADAT TNNI3K PNPO RPS26 MAP3K2 DYRK1A RPL24 SLC15A2 PTK2 TPK1 CRHR1 MYH7B LATS1 SERPINF2 ATM MAP3K3 DHFR AURKC COL28A1 PSMB1 PDF CSK GPX1 PAM MRM2 CPS1 MAP2K5 NEK4 CAMLG GGCX SBK1 ANKK1 RPS23 CAT P2RX2 ACVR2A TGFB3 SERPINC1 MAPKAPK5 NDUFV1 GSTP1 CALCB SLC12A4 MAPK14 P4HTM S100A1 VAMP2
